Gene lists read by software from the paper's tables and supplementary files (Rummagene). Names were converted to human gene symbols, whatever the organism studied; row order is not kept.

Genes (5): SUPT16H, CBX3, XPC, MORF4L1, SAP18
Column: 41467_2023_Article_39635.pdf-13-Unnamed_4

Paper: PMC10314917
